Paper: PMC10897912
Source: Rummagene, which extracts columns of genes from supplementary tables. Genes are given as human symbols even where the study used another organism, and not in the table's order.

Column: mmc1.pdf-37-Targted_Gene_Panel
Genes (25): TAL1 FH EGLN1 MTOR NOTCH2 MCL1 CDC73 TENT5C NTRK1 ID3 CDKN2C DDR2 NRAS MDM4 CSF3R SDHB ARID1A TNFRSF14 H3-3A MPL MUTYH FUBP1 MYCL RIT1 JAK1

Column: mmc1.pdf-37-Unnamed_0
Genes (25): KMT2D ACVR1B XRCC3 MDM2 GREM1 ARID2 NTRK3 ERBB3 CDK4 RB1 NFKBIA POLE HSP90AA1 B2M PTPN11 NKX2-1 TRAF3 RAD51 FLT3 DICER1 BRCA2 TSHR AKT1 HNF1A MAP2K1

Column: mmc1.pdf-37-Unnamed_1
Genes (25): PRKAR1A BRIP1 SMAD4 KEAP1 TCF3 SMAD2 AXIN2 NOTCH3 MAP2K2 CALR JAK3 HOXB13 SETBP1 SMARCA4 CD79B STK11 RNF43 GNA11 SRSF2 PPM1D SOX9 DNM2 DOT1L SPOP BCL2

Column: mmc1.pdf-37-Unnamed_2
Genes (25): BCR ASXL1 SRC EP300 PLCG1 FANCD2 SF3B1 ERG U2AF1 GNAS MYD88 BCL2L1 ZNF217 MAPK1 RUNX1 ERBB4 IDH1 CHEK2 RAF1 SMARCB1 AURKA TGFBR2 MLH1 NF2 VHL

Column: mmc1.pdf-37-Unnamed_3
Genes (25): FANCE CCND3 ROS1 FLT4 PMS2 CARD11 PDGFRB PIM1 RAD50 INHBA CTNNA1 FGFR4 TNFAIP3 PRDM1 DAXX NPM1 APC RAC1 CSF1R IRF4 H3C2 ESR1 ARID1B NSD1 PIK3R1

Column: mmc1.pdf-37-Unnamed_4
Genes (25): BTK AR STAG2 AMER1 NOTCH1 KDM5C BCOR PHF6 GALNT12 ZRSR2 NTRK2 MED12 PAK3 KDM6A MAP3K1 ARAF TSC1 CRLF2 BCORL1 PTCH1 SMC1A GATA1 FANCC ATRX ABL1

Column: mmc1.pdf-37-Unnamed_5
Genes (25): GATA3 BIRC3 FANCF KMT2A MRE11 EED WT1 MEN1 FGFR2 FAS FGF4 CHEK1 CCND1 ETV6 SUFU CBL EXO1 ATM HRAS RET SMC3 KRAS AKT3 FGF6 PTEN

Column: mmc1.pdf-37-Unnamed_6
Genes (25): CYLD ERBB2 IDH2 SOCS1 TP53 CTCF TSC2 MAP3K14 FLCN CREBBP SUZ12 NF1 MAP2K4 STAT3 FANCA PALB2 CDK12 GRIN2A CDH1 BRCA1 IGF1R AURKB IKZF3 AXIN1 BLM

Column: mmc1.pdf-37-Unnamed_7
Genes (25): NFE2L2 XPO1 GEN1 AURKC U2AF2 CD79A PPP2R1A PIK3R2 LRP1B POLD1 CCNE1 EPAS1 CIC DNMT3A PMS1 CBLC ALK MEF2B CXCR4 CEBPA KMT2B MSH2 MYCN AKT2 MSH6

Column: mmc1.pdf-37-Unnamed_8
Genes (25): MITF ATR NSD2 KIT GATA2 BCL6 EPHA5 RHOA CTNNB1 ABRAXAS1 IL7R PDGFRA CBLB EPHA3 FBXW7 PBRM1 SOX2 PIK3CA KDR BAP1 TERT SETD2 FGFR3 TET2 FOXL2

Column: mmc1.pdf-37-Unnamed_9
Genes (25): EZH2 CDK6 IKZF1 CDKN2B RHEB PRKDC KAT6A MYC EGFR PRSS1 CD274 GNAQ MET PAX5 HGF KMT2C BRAF JAK2 FGFR1 XRCC2 FANCG SMO RAD21 CDKN2A CUX1
